Source: Rummagene, which extracts columns of genes from supplementary tables. Genes are given as human symbols even where the study used another organism, and not in the table's order.

Genes (13): SULT1C2, BCL11B, ZEB1, HLA-DQA2, ST3GAL1, CLIC3, TNFRSF17, IGFBP5, APLNR, ZNF205, WNT5B, TSLP, GFPT2
Column: DataSheet_1.xlsx-Gene_Signature-Unnamed_34
Caption: messenger RNA (mRNA) in the human genome were retrieved from the GENCODE (v19) database (**Supplementary Table 1**)  Click here for additional data file

Genes (10): ZFP36L2, ZNF528, CDH3, KANK2, IVNS1ABP, SIGLEC5, GPR25, TM4SF18, SLC7A7, STX16
Column: DataSheet_1.xlsx-Gene_Signature-Unnamed_35
Caption: messenger RNA (mRNA) in the human genome were retrieved from the GENCODE (v19) database (**Supplementary Table 1**)  Click here for additional data file

Genes (10): SPP1, GREM2, MYL6B, SLAMF9, TIMM8A, GNG11, LDB3, KIR2DL2, ZNF747, ZNF22
Column: DataSheet_1.xlsx-Gene_Signature-Unnamed_36
Caption: messenger RNA (mRNA) in the human genome were retrieved from the GENCODE (v19) database (**Supplementary Table 1**)  Click here for additional data file

Genes (7): NAA16, TRAF3IP3, LGMN, CNRIP1, TREM2, ZNF609, HAVCR1
Column: DataSheet_1.xlsx-Gene_Signature-Unnamed_37
Caption: messenger RNA (mRNA) in the human genome were retrieved from the GENCODE (v19) database (**Supplementary Table 1**)  Click here for additional data file

Genes (5): HSD11B1, UBASH3A, TXK, ZNF423, ZNF91
Column: DataSheet_1.xlsx-Gene_Signature-Unnamed_38
Caption: messenger RNA (mRNA) in the human genome were retrieved from the GENCODE (v19) database (**Supplementary Table 1**)  Click here for additional data file

Genes (5): CCDC88A, PDGFD, USP9Y, IGF2, CYP27B1
Column: DataSheet_1.xlsx-Gene_Signature-Unnamed_40
Caption: messenger RNA (mRNA) in the human genome were retrieved from the GENCODE (v19) database (**Supplementary Table 1**)  Click here for additional data file

Genes (590): SYNGR1, FLNC, MNMIP1, SLC49A3, SLC30A6, ITGB4, CCND1, MCOLN1, TMEM63C, STAT5A, ADCY9, GOLGA6C, ABCD1, DHRS4, RBMXL2, NONO, ARHGAP33, METTL16, TMEM151A, CDK18, SH3BP5L, HK1, RPL13A, GPR173, PIGT, ALYREF, PLPPR3, LRCH4, COPS7A, GALNT15, TIPE2, SIN3B, KCNG2, FAAP100, ANKRD13D, NOD2, ZNF107, MAP2K3, MAN2B1, KCNS3, JPH2, ZNF474, PORCN, RSPO4, PTCRA, MYO7A, SETD1B, ARAF, TMEM86B, TRPV4, DMRTB1, FUT7, COL27A1, AHRR, CELSR1, TEAD4, CLCN7, SGTA, CFAP46, PC, CHRD, TTYH3, AMPD2, FGFRL1, NCKAP5L, TUFM, CHST5, HNRNPCL1, COL6A3, KNOP1, GIGYF1, MYL9, WNT7B, SPTBN5, CREB3L1, NSMF, FASN, TCF4, PLXNB3, SEMA4G, RHBDF1, CD209, ZNF98, SPATA13, CDH4, IL17RA, ACP2, PRX, MSRB3, CELSR2, PGAM5, SNTB1, FREM3, AP1G2, KANK2, TUBA3D, FKBP10, AEBP1, METTL25B, NISCH, LRP1, TGM1, VPS51, SLC2A7, WDR81, ADAMTS7, ZBTB4, SHISA7, PFKFB3, SOAT2, TNRC18, DNAH2, ESRRA, TRAPPC12, AHDC1, ARRB1, NR1H2, ZNF324, WIPF2, PIF1, RNF31, TAF4, UBR3, AVPR1A, TPSAB1, ABCC10, PCNX3, BMP7, VPS16, CTSH, SPIB, MTCL1, EMD, ZNF319, MIB2, RPAP1, CFH, ZNF708, SLIT1, PIP5K1C, TUBA8, TM9SF1, SFTPA2, C3, HACL2, P2RY14, SAMD11, RAD21, COL6A1, OVOL2, IFT140, SUN2, ZFP64, CELSR3, ERBB2, PITPNM2, NCEH1, SLC11A1, POLD1, ECH1, TRIM46, CREBBP, NIPAL4, UBTF, TAS2R46, RIN3, CCDC28B, RAPGEF3, CFAP20, POLR1B, CABLES2, EDNRB, DCLK1, DHX37, ABCA3, NCOR2, GPN3, PIK3AP1, COL5A3, CHERP, MAP7D1, SLC3A1, INSYN2B, EVI5L, APBA3, OSBPL1A, SPATC1L, ARMC6, TFIP11, ZNF469, PCDHGA5, EARS2, ZNF646, PPP1R7, PAQR4, AFAP1L1, MYO5B, PCDHA13, TENM4, USP19, ANO9, AXIN1, TSHZ3, AHNAK2, KCTD14, BCL11B, SLC35G6, DGKD, PRR19, VSIG10L, PKMYT1, FGFR2, ADAMTS8, SPTBN2, PI4KA, ACAN, OAF, MMP11, PGAP4, KIAA1549, RBM12B, PRDM15, NFKBIA, PANX2, PLXNA1, PTCH1, CYP46A1, DNAH10, GATD3, KRT36, RTN4R, CNST, KMT2D, RHBDL1, MGRN1, PCDHA10, RASIP1, XDH, DTX2, FAM107B, CELF6, C6orf132, PLXND1, SH3GL1, PCNX2, AGRN, ARHGAP24, DNAAF5, ZSWIM4, ADCY6, GAA, THADA, ADCK2, LEFTY1, GCN1, KLHL29, HCFC1, THEMIS2, SMOX, ISLR2, PTK6, MAML1, IGSF3, MAT1A, FAT3, CAPN12, MUC6, SYNM, CNOT1, GPR162, STING1, NPAS2, LMOD3, ZNF254, UNC5CL, IL17REL, EPHX1, RHPN1, NELFA, TMCC2, EMC9, NEURL1B, SLC22A17, OR8G5, PCNT, NRXN2, ZNF678, CDC42BPG, ZSCAN29, SH3BP2, BEX5, ALDH1L1, LETM1, ABCC5, HTR6, USP35, SDK1, FRG1, RITA1, AGAP1, UNC93B1, CAMTA1, DNAH17, TADA3, NR2F1, DDX54, SLC26A11, EME2, NAT16, EFEMP2, ZBTB17, WDR24, PKN1, TRAPPC14, MTCL2, PGBD5, CRB3, ZNF208, ACOX3, ZFR2, SLC12A9, GALNT4, ADAMTS5, DACT2, TUBGCP2, PCDHGA1, ELK3, AKAP13, COMP, MUC4, TMEM72, NUP210, PPP1R3G, PLVAP, MST1, TDG, SACK1H, FUBP3, FBRS, SETBP1, KCNIP3, BAIAP2, WFS1, EEFSEC, STOML1, MTUS2, SMO, NLRC3, FOXS1, CAND2, POLR1A, MEGF6, CAD, TUBGCP3, ABCG8, INSYN2A, TRAF2, ATP6V1B1, NBEAL2, PASK, CDHR1, PDLIM4, ZMIZ2, KCNH2, ST6GALNAC6, JMJD7, CECR2, ITGA1, TONSL, ANKRD52, DLGAP4, CTC1, ZNF598, SAMD4A, PLEKHG4B, SGCA, ANKZF1, SPIRE2, ZFHX2, GJB5, SNX20, ATG2A, SLC4A5, PML, PKD1, C19orf47, MST1R, ERCC2, RASGRF1, PPL, KCNQ1, ATP2A2, PCDHB4, GFAP, LRRC10, SGSM1, POTEI, TRIM73, ZBTB42, ACKR3, TBC1D25, FHIP2B, GRAMD1A, TAS2R43, CDC27, CCDC180, ADCY7, CDK14, DPP3, LLGL1, LYPD3, EXD3, FOXE1, ARHGEF2, NFKB2, ZNF250, CORO7, GK, MUC5B, CYP2A7, RBM12, CRACD, ZNF837, POM121, TMTC4, ITGB2, FBXL14, MIER2, SSC5D, SMPD1, SPTAN1, EBP, FLNB, ZNF628, RCOR3, ZSWIM9, PIK3CG, SGSH, TNC, TTLL8, CSF3R, MYO9B, LAD1, TBL1X, CACHD1, SLC35A4, TBC1D14, SALL3, B3GNT4, NLRP6, GPATCH1, PPP1R13B, PMVK, PEAK3, LMTK2, ZNF676, PPP1R13L, ZNF219, NUP50, RHOBTB2, MAEA, SH3TC2, ZNF827, FBXW9, AHNAK, VPS37D, GPSM1, NXN, ASH1L, ITCH, PMP22, KCNK10, ARNT2, DYNC1H1, ARID5B, ABCA2, GLB1, KCNS2, GALT, CAPN15, ZMAT3, GRTP1, CHST2, EPHB2, ADGRA2, CCDC142, KMT2A, ZNF91, ANGEL1, NCKIPSD, CRACDL, SLC35G5, MBOAT7, COX4I1, INPP5A, ZNF626, BCAM, ZNF43, TMEM39B, DHH, VAT1, NPIPB11, JARID2, LDB1, OR52K2, CUL7, JOSD2, EPHA8, PRMT2, KCNF1, ZNF358, SLC7A4, CCDC87, SLC52A2, MBOAT1, MUC19, CARD10, SLC29A4, ZNF680, BRD9, COBL, CDHR2, URB1, CTU2, MEGF8, LDLR, IL18BP, SHISA6, KRT18, KCNQ2, DPYSL4, COTL1, KIF3C, CACNG7, SLC6A6, TAS2R30, SDHA, TMEM63A, MAP3K10, GRIN1, POLR1C, QPCTL, GAPDH, CST1, KIF26A, MPST, USP10, BRPF3, A4GALT, TRIM35, KCNV2, GNRH2, NMRAL1, GRIN2C, UNC45A, OR1L4, PPP2R5B, PCDHB2, SYBU, SHKBP1, SBNO2, LRRC4, PI16, MUC12, PIANP, KCNH3, CILP2, SIPA1L3, CPLX2, SIRT3, ZSCAN21, SEMA4D, TET3, SENP2, SFN, PARS2, WNK1, ATXN2, FKRP, ZNF99, GRIN2A, MADD, CBX4, AK5, SPATA2, BTBD6, LPAR5, HLCS, WWC1, OBSCN
Column: DataSheet_3.xlsx-P-30-Ensembl_Gene_ID
Caption: Click here for additional data file

Genes (594): ADCY7, KCNH2, DNAH17, SYBU, MYO5B, IL17REL, DMRTB1, LDLR, ZNF827, CRACD, NR2F1, ZFR2, SLC2A7, GPR173, CARD10, ABCA3, ABCG8, RAPGEF3, MUC6, CELSR1, KCNQ1, EBP, DNAH2, KANK2, PCDHB4, BRPF3, HLCS, ADAMTS8, ZNF628, OR8G5, ZBTB17, PLPPR3, TAS2R30, MTCL2, SPATC1L, FUT7, PAQR4, C19orf47, PLXNB3, SMOX, MBOAT7, GAPDH, SENP2, ZBTB42, EMD, KIF3C, EXD3, FUBP3, AHNAK2, ARMC6, RTN4R, COL6A1, JARID2, GRTP1, MUC4, GIGYF1, DDX54, TRAPPC14, PGAM5, MAEA, SLC12A9, ELK3, PTK6, PGAP4, SEMA4D, ECH1, FKRP, EFEMP2, UNC45A, AXIN1, AMPD2, ARRB1, GCN1, FREM3, SHISA7, ZNF646, ZNF837, GPR162, FRG1, SIPA1L3, TAS2R46, CAD, DGKD, SPTAN1, GALNT15, WNT7B, GFAP, OSBPL1A, CNST, SLC3A1, OBSCN, NLRP6, HTR6, RIN3, CHST2, MSRB3, CNOT1, MAP3K10, KRT36, ABCC5, CTSH, PMP22, ZNF626, FBRS, MUC19, CILP2, QPCTL, MEGF6, KCNS2, ANKRD52, CDC42BPG, SFN, STOML1, PLXNA1, TDG, OR52K2, RBM12, METTL25B, LRCH4, COX4I1, THEMIS2, RASGRF1, NEURL1B, PIK3AP1, ADAMTS5, ABCA2, AHDC1, TONSL, C6orf132, TUBGCP2, NELFA, POLR1C, MAP7D1, SMPD1, TUBGCP3, KCNQ2, PTCRA, CREBBP, CTU2, SAMD4A, WDR81, SLC30A6, COL27A1, NIPAL4, RFLNA, TMEM72, ATP6V1B1, HNRNPCL1, MMP11, RAD21, CPLX2, EDNRB, FLNB, TRIM35, BRD9, ARNT2, ZNF708, PCDHA10, CELSR3, TMCC2, MAT1A, RBM12B, ZNF680, UBTF, PKD1, TFIP11, SMO, TAS2R43, PFKFB3, CAPN12, SIN3B, EVI5L, ZNF43, ACOX3, TRIM73, ITGB4, EPHA8, ZNF219, NRXN2, ISLR2, MST1, CREB3L1, P2RY14, PCDHA13, ITGA1, RBMXL2, PC, ITCH, DACT2, POLD1, PIK3CG, SUN2, KCNK10, CYP46A1, ARAF, RPAP1, HCFC1, FLNC, BEX5, PI4KA, TBC1D25, MEGF8, GRIN2C, ZNF250, IL18BP, OVOL2, XDH, ABCC10, NFKB2, CDHR2, MST1R, ARHGAP24, DYNC1H1, NBEAL2, SLC29A4, GRAMD1A, ITGB2, CFAP20, CBX4, KCNIP3, GPSM1, TTLL8, MBOAT1, CLCN7, ZNF678, TRAF2, PML, TCF4, ZNF99, LLGL1, CCDC28B, COPS7A, ZNF469, JMJD7, WWC1, ZNF358, PMVK, VPS37D, GJB5, PRDM15, BMP7, SDK1, AHNAK, POM121, ESRRA, PRX, NCOR2, AKAP13, STING1, TENM4, GATD3, TUBB8, PLEKHG4B, CHRD, NISCH, TGM1, AK5, CCDC87, FAM107B, FGFR2, DPP3, ZNF324, GK, KCNG2, KRT18, CTC1, INSYN2A, PIANP, NONO, MYO18A, TBL1X, SETD1B, MTCL1, ZNF254, MAML1, PCDHGA1, PPP1R3G, LAD1, SGCA, RCOR3, SDHA, TRAPPC12, RHPN1, ARID5B, DCLK1, CD209, SLC4A5, ZNF474, SLC35G6, FBXW9, CDHR1, PDLIM4, PKN1, CAPN15, ZSWIM4, CHERP, SNTB1, FHIP2B, NXN, TSHZ3, ZNF208, PITPNM2, SLIT1, MPST, NR1H2, INPP5A, CFAP46, CCND1, TEAD4, ZNF98, COMP, NUP50, TAF4, FAT3, PCNX2, UNC93B1, ZNF91, ANO9, ZNF598, PCNX3, CELSR2, SLC35A4, KIAA1549, ATG2A, SAMD11, ZBTB4, PPL, RITA1, ANKRD13D, SACK1H, ZSWIM9, DLGAP4, TMEM86B, SLC22A17, MIER2, ST6GALNAC6, WDR24, KCNS3, CFH, NCKAP5L, ADGRA2, GPN3, SEMA4G, MIB2, PPP1R13B, SFTPA2, LRRC4, TPSAB1, CSF3R, BCL11B, PEAK3, GALT, PGBD5, TUBA8, EME2, BTBD6, ACKR3, MYO9B, SPTBN2, USP19, ZSCAN29, WNK1, CORO7, ANKZF1, WFS1, BCAM, LRP1, KMT2A, CACHD1, SGSM1, TADA3, DTX2, CACNG7, SLC49A3, KLHL29, POTEI, DHH, PI16, ZFP64, TRIM46, OAF, MAP2K3, COL5A3, GAA, CHST5, KCTD14, USP35, CRB3, TNRC18, MNMIP1, MYO7A, GALNT4, A4GALT, LPAR5, KMT2D, ACAN, GLB1, NBPF14, SPATA13, AHRR, ASH1L, NAT16, SLC52A2, SSC5D, ANGEL1, DPYSL4, PARS2, TRPV4, KCNV2, ABCD1, ADAMTS7, VSIG10L, MTUS2, EPHX1, APBA3, RSPO4, PPP2R5B, COL6A3, KNOP1, LMOD3, TIPE2, KIF26A, TBC1D14, METTL16, PKMYT1, CST1, RHBDL1, PLVAP, ATP2A2, VAT1, URB1, ALDH1L1, EPHB2, CCDC142, SYNM, ARHGEF2, TNC, PRMT2, CAMTA1, DNAAF5, MGRN1, FAAP100, RNF31, RASIP1, SLC26A11, CAND2, RHBDF1, TMEM63A, AP1G2, TET3, SGSH, PCDHGA5, ARHGAP33, EEFSEC, AFAP1L1, THADA, AVPR1A, MYL9, ADCY6, SALL3, NCKIPSD, PIGT, LEFTY1, FOXS1, PIF1, ZNF676, PCDHB2, SPTBN5, MUC12, SPIB, NUP210, AGRN, SGTA, FBXL14, USP10, GPATCH1, FGFRL1, SLC7A4, WIPF2, B3GNT4, ZSCAN21, PASK, PPP1R13L, EARS2, TTYH3, CECR2, NLRC3, INSYN2B, MADD, GOLGA6C, PLXND1, SHISA6, CDK14, FKBP10, SHKBP1, SH3GL1, SNX20, JPH2, TMEM151A, ACP2, CABLES2, NSMF, PANX2, RHOBTB2, OR1L4, LDB1, DHX37, GRIN2A, LYPD3, UBR3, TUFM, CRACDL, ZMAT3, FOXE1, SLC11A1, CCDC180, TMEM63C, SOAT2, SBNO2, NMRAL1, IGSF3, NOD2, NFKBIA, MUC5B, PPP1R7, PIP5K1C, LRRC10, LETM1, CDH4, SYNGR1, BAIAP2, TUBA3D, TM9SF1, VPS16, LMTK2, HK1, ATXN2, IL17RA, SH3TC2, COBL, SIRT3, NCEH1, MCOLN1, VPS51, ADCY9, SH3BP2, PTCH1, PRR19, PORCN, HACL2, CDC27, CDK18, ZFHX2, C3, ZNF107, GRIN1, GNRH2, ZNF319, DHRS4, AGAP1, FASN, CELF6, MAN2B1, RPL13A, KCNH3, CYP2A7, JOSD2, SLC35G5, KCNF1, POLR1B, SPIRE2, DNAH10, UNC5CL, TMTC4, NPIPB11, ERCC2, SETBP1, STAT5A, ALYREF, EMC9, PCNT, IFT140, AEBP1, ERBB2, NPAS2, SPATA2, ZMIZ2, CUL7, SLC6A6, POLR1A, ADCK2, TMEM39B, SH3BP5L, COTL1
Column: DataSheet_3.xlsx-P-30-Gene_Name
Caption: Click here for additional data file

Genes (31): PCDHB3, OR4N4, IGSF3, FLG, POM121, TBC1D1, MUC4, CFAP210, KIF4B, ZNF729, ADARB1, NPIPB11, ESRRA, HYDIN, RP1L1, TAS2R30, MUC17, SIRPB1, AHNAK2, SASS6, NMT2, MUC3A, OR11H1, EIF4G1, DCAF12L2, XPO7, NOL4L, EFCAB14, YY1, UGT2B11, MUC6
Column: DataSheet_3.xlsx-P-18-Ensembl_Gene_ID; DataSheet_3.xlsx-P-18-Gene_Name
Caption: Click here for additional data file

Genes (123): EDRF1, LCAT, MYO5B, PIK3CA, RAF1, FLT4, PPARD, MTR, GIGYF2, TELO2, PAX1, FRG1, KRT18, GGT5, AKAP9, ACSBG2, ADAMTS15, ZDHHC11, CISD2, ADAM21, ABHD17A, MIS12, SSC5D, VPS13C, MUC16, SLC35G6, RBMX, SLC9B1, TAS2R43, DMXL2, TAS2R30, CUL9, OTOP1, SERF2, SYNJ1, CAMTA2, ARPC2, MUC17, SLC25A5, FOXD4L3, FRAS1, TBC1D26, FCGR2A, PRAMEF2, OSBPL11, ITPRIPL1, ATXN7L1, PCMTD1, NPIPA1, SORD, NUP205, PLIN4, ATAD2, NACAD, PRAMEF4, HNRNPCL1, TAS2R31, MAP3K10, PRSS48, TLR3, POM121, SFPQ, BCORL1, DUSP5, PDGFB, FAM186A, SMG1, OLFML2B, FYRD1, FAM131C, ENTPD2, EMC9, FLG, CDC27, SIN3B, ZNF208, MUC4, KRTAP10-12, PER2, CLPTM1, RRP1B, ZDHHC11B, SPTAN1, MUC6, MSRB3, PTPRU, FIGN, TMEM128, GGT1, NUP98, GK, ANKRD36, OR5L2, OR51A4, DDX11, PABPC3, IFITM3, RGPD8, NUP50, OR1S2, LRP2, CDK5RAP2, OR1L4, ANAPC2, CYP2D6, NPEPPS, DSCAM, LONRF2, PCDHB2, CNGA1, ADAMTS19, TAS2R46, ERG, TM7SF3, RBM33, SYN3, TLL1, COQ2, SMOX, SFTPA2, TRIP11, MAST2, FBXW10
Column: DataSheet_3.xlsx-P-17-Ensembl_Gene_ID
Caption: Click here for additional data file

Genes (128): EMC9, ADAMTS19, SYN3, RGPD8, SLC9B1, DDX11, LONRF2, POM121C, CUL9, DSCAM, RBMX, MTR, PCDHB2, ARPC2, SSC5D, ZNF208, PAX1, CLPTM1, MIS12, TMEM128, FRAS1, TRIP11, POM121, COQ2, SMG1, TBC1D26, PABPC3, PDGFB, OR5L2, TM7SF3, LCAT, PPARD, PCMTD1, SFTPA2, RRP1B, HNRNPCL1, FLG, KRTAP10-12, CDK5RAP2, ADAMTS15, FBXW10, OLFML2B, FYRD1, VPS13C, TLR3, PIK3CA, MUC16, RBM33, PRAMEF2, OTOP1, TAS2R46, SIN3B, SYNJ1, TAS2R31, ZDHHC11B, OSBPL11, NUP98, ERG, RAF1, ADAM21, GIGYF2, MYO5B, PTPRU, ACSBG2, MSRB3, MAP3K10, MUC6, PRAMEF11, CISD2, CYP2D6, KRT18, ENTPD2, SLC25A5, TELO2, PER2, ATXN7L1, MUC4, FAM131C, TLL1, NPEPPS, ABHD17A, ATAD2, EDRF1, SMOX, MAST2, TAS2R30, SFPQ, FIGN, IFITM3, DMXL2, OR5L1, OR1L4, FAM186A, ANKRD36, SPTAN1, FCGR2A, GGT5, ANAPC2, ZDHHC11, DUSP5, MUC17, GGT1, FRG1, TUBB8, LRP2, CNGA1, SYNRG, CAMTA2, CDC27, PRSS48, FLT4, SORD, NPIPA1, NUP50, PRAMEF4, ITPRIPL1, OR1S2, OR51A4, AKAP9, SLC35G6, NACAD, GK, SERF2, TAS2R43, PLIN4, BCORL1, FOXD4L3, NUP205
Column: DataSheet_3.xlsx-P-17-Gene_Name
Caption: Click here for additional data file

Genes (56): ACSM2A, RRP7A, TAS2R30, FRG1, ZNF28, MUC6, ZNF512B, SIRT6, ESRRA, IQSEC3, RNF208, ATP13A1, PKD1, ELFN1, IRS2, OLFML2A, SCAMP4, PCDHB4, ZNF773, CLPS, GPRC5B, XBP1, POTEE, SLC35B1, PCMTD1, GOLGA8M, IFT70B, FLG, TSC22D1, VPS4B, CCDC74A, NPIPB11, FUT3, TAS2R43, SALL3, CNTNAP3B, MUC12, GGT1, SIRPB1, AHNAK, DEF8, TCHH, TAS2R46, TAS2R31, OR1L4, FOXD4L3, GOLGA3, FRAT2, ANKRD36, LILRB1, MRGPRX3, INAVA, ZNF25, DNAH10, RGPD8, DNAH11
Column: DataSheet_3.xlsx-P-08-Ensembl_Gene_ID
Caption: Click here for additional data file

Genes (57): LILRB1, TAS2R30, DNAH11, SCAMP4, OLFML2A, MUC6, SALL3, TAS2R46, TAS2R31, XBP1, ACSM2A, ANKRD36, RGPD8, DNAH10, GOLGA3, PCMTD1, IRS2, MRGPRX3, FRG1, SIRT6, SIRPB1, CNTNAP3B, TCHH, ESRRA, ATP13A1, GGT1, FRAT2, ELFN1, NPIPB11, IQSEC3, FLG, FUT3, VPS4B, CCDC74A, ZNF25, TSC22D1, GOLGA8M, PCDHB4, CLPS, PKD1, ZNF28, TUBB8, FCGBP, ZNF773, FOXD4L3, ZNF512B, RNF208, TAS2R43, SLC35B1, AHNAK, MUC12, GPRC5B, DEF8, POTEE, RRP7A, INAVA, OR1L4
Column: DataSheet_3.xlsx-P-08-Gene_Name
Caption: Click here for additional data file

Genes (64): KMT2C, MUC12, TXLNG, SEMA3C, TAS2R46, ZNF91, FAM186A, FAM186B, TAS2R30, OSER1, TP53TG3D, VWF, ANKRD36C, PDE4D, ASPM, SLC35G5, NOTCH1, MUC17, ZP3, ZNF737, PABPC3, ANAPC1, TOPBP1, ZNF773, FRG1, FLT1, MUC16, ESRRA, HRNR, SIRPB1, RRP7A, ZNF28, EPX, PCNX2, ANKRD36, MUC6, BCR, DHRS4L2, PARP12, OR51A4, RGPD3, NPIPA1, CDC27, RP1L1, TAS2R31, TAS2R43, MUC4, FUT3, LAMA4, PCMTD1, SLC2A3, GOLGB1, LRRC18, PARP4, FBXW10, OR10G9, OR11H12, KRT18, MKI67, USP6, PCDHB10, DDX11, SLC9B1, EOLA2
Column: DataSheet_3.xlsx-P-05-Ensembl_Gene_ID
Caption: Click here for additional data file

Genes (67): ANKRD36C, VWF, OR11H12, OR10G9, ZNF91, EPX, MUC6, MUC3A, DDX11, ZNF773, RP1L1, GOLGB1, ANKRD36, ZNF737, HRNR, EOLA2, TXLNG, TAS2R46, LRRC18, ZNF28, SLC9B1, MUC12, MKI67, TAS2R31, ZNF595, ASPM, KRT18, PARP4, PARP12, PCNX2, PCDHB10, FUT3, PABPC3, TAS2R43, PCMTD1, FRG1, NBPF14, ESRRA, NOTCH1, ANAPC1, NPIPA1, FBXW10, TOPBP1, KMT2C, LAMA4, MUC16, OSER1, CDC27, SEMA3C, MUC4, RGPD3, TP53TG3D, SIRPB1, SLC2A3, FAM186A, FAM186B, PDE4D, RRP7A, USP6, BCR, OR51A4, DHRS4L2, ZP3, FLT1, TAS2R30, SLC35G5, MUC17
Column: DataSheet_3.xlsx-P-05-Gene_Name
Caption: Click here for additional data file

Paper: PMC8450584 (part 2 of 2)
